Paper: PMC12846750
Gene lists read by software from the paper's tables and supplementary files (Rummagene). Names were converted to human gene symbols, whatever the organism studied; row order is not kept.

Column: thnov16p3826s1.pdf-1-Unnamed_0
Genes (9): ATP5F1A, COX6B2, CS, IDH1, IDH2, NDUFB8, OGDH, SDHB, UQCRC2
